Paper: PMC7784929
Gene lists read by software from the paper's tables and supplementary files (Rummagene). Names were converted to human gene symbols, whatever the organism studied; row order is not kept.

Column: 41422_2020_374_MOESM16_ESM.xlsx-Table_S4-Unnamed_3
Caption: within pathways that varied across the tumors, showing significant phenotypic diversity (Supplementary information, Fig. **S4**)  Supplementary information, Table S4
Genes (35): CA9, CASP14, CCL2, CCL3L1, CDC20, CXCL11, EDN2, GPRC5A, GSTA1, H2AJ, KPLCE, KRT1, KRT6A, KRT6B, KRT6C, LGALS7B, MMP1, NTS, PHACTR3, PI3, PIF1, PIGR, PLAAT2, PLK1, PRR29, S100A12, SELE, SERPINB3, SERPINB7, SPINK5, SPRR3, TCL1A, TCN1, UBE2C, UPK1B

Column: 41422_2020_374_MOESM16_ESM.xlsx-Table_S4-Unnamed_4
Caption: within pathways that varied across the tumors, showing significant phenotypic diversity (Supplementary information, Fig. **S4**)  Supplementary information, Table S4
Genes (36): AKR1B10, CDCA3, CENPA, CLDN18, CLEC4C, CSF2, CXCL10, CXCL14, CYP26A1, DEFB4A, DHRS2, DUOXA2, FOXI1, GNG4, IFNL1, IGFL2, IL1R2, INHBA, KRT6B, LCN2, NALF1, NTS, PRSS23, PRSS3, PYDC1, RARRES2, RRM2, RXRG, SBSN, SCEL, SERPINB4, SPRR2A, STMN4, TNFRSF11B, TOP2A, VWF

Column: 41422_2020_374_MOESM16_ESM.xlsx-Table_S4-Unnamed_5
Caption: within pathways that varied across the tumors, showing significant phenotypic diversity (Supplementary information, Fig. **S4**)  Supplementary information, Table S4
Genes (36): APOF, BEST2, C6orf15, CCL7, CDC20, CEMIP, CENPF, CSF3, CXCL10, DCN, DEPDC1, DNAAF1, IL1A, ITIH5, KPLCE, KPRP, KRT1, KRT4, KRT6C, KRT80, LCE3D, LILRA4, LYPD1, MKI67, MYBL2, NEK10, PIF1, SERPINB4, SHH, SLC6A14, SPOCD1, SPRR1B, STMN2, TMPRSS11B, TP53INP2, TREM1

Column: 41422_2020_374_MOESM16_ESM.xlsx-Table_S4-Unnamed_6
Caption: within pathways that varied across the tumors, showing significant phenotypic diversity (Supplementary information, Fig. **S4**)  Supplementary information, Table S4
Genes (38): ATOH8, ATP12A, AURKB, BAIAP2L2, CCL3L1, CCN2, CDHR4, CEMIP, CH25H, CIMAP3, CSF3, CYP26A1, DEPDC1, DMBT1, FAM25A, FN1, H1-3, H1-5, HLA-DQA2, IGFBP5, IL1B, INSC, KRT6C, MSMB, MT3, PCP4, PHGR1, PLA2G2F, PRSS3, RARRES2, S100P, SERPINB4, SPRR2A, SPRR2D, SULT1E1, TNFRSF11B, TRPA1, XCL2

Column: 41422_2020_374_MOESM16_ESM.xlsx-Table_S4-Unnamed_7
Caption: within pathways that varied across the tumors, showing significant phenotypic diversity (Supplementary information, Fig. **S4**)  Supplementary information, Table S4
Genes (38): ADAMDEC1, ASPM, BGN, C6orf15, CAPSL, CCL3L1, CEL, CEP55, CNNM1, CSAG1, CSF3, CYP2F1, DMBT1, GLYATL2, GPRC5D, HMMR, KLB, KRT6C, LILRA4, LUM, LY6G6C, MIA, MT1M, PGCKA1, PIMREG, PRG4, PSRC1, PTGIR, PTTG1, RAMP3, SAA2, SHH, SPRR1A, SPRR1B, SULT1E1, TMC8, TNC, UBE2C

Column: 41422_2020_374_MOESM16_ESM.xlsx-Table_S4-Unnamed_8
Caption: within pathways that varied across the tumors, showing significant phenotypic diversity (Supplementary information, Fig. **S4**)  Supplementary information, Table S4
Genes (41): ADGRF1, AGR2, ARSI, B3GNT6, BEST2, CCDC68, CCNB1, CEMIP, CES1, CLEC4C, CSF2, CYP26A1, DHRS9, DUOXA2, FAM111B, FAM216B, GDF15, GPRC5A, GRIN3B, GSTA2, GTSE1, H1-5, HAMP, HBA2, HLA-DOB, IGF1, IGFL2, MEIS3, NNMT, PIMREG, PRR27, PSAPL1, PTHLH, QPRT, RCAN2, S100A12, S100A8, SLC6A14, TSPAN8, TTC9, UPK1B

Column: 41422_2020_374_MOESM16_ESM.xlsx-Table_S4-Unnamed_9
Caption: within pathways that varied across the tumors, showing significant phenotypic diversity (Supplementary information, Fig. **S4**)  Supplementary information, Table S4
Genes (42): ADAMTS1, AKAP12, AREG, CA9, CALB1, CASP14, CCL1, CEL, CENPA, CRTAM, DEPDC1, DLGAP5, DZIP1L, ERICH3, FLG, GDF15, H2AC14, HAS2, HLA-DRA, HYDIN, IFNB1, IGFL2, IL24, INSM1, KPLCE, KRTAP3-1, LYNX1, MGLL, MYBPC1, PDPN, PLD4, PRG4, PSCA, RIMS2, SBSN, SCG5, SPOCD1, SPRR2A, STEAP4, TCL1A, TF, TGM3

Column: 41422_2020_374_MOESM16_ESM.xlsx-Table_S4-Unnamed_10
Caption: within pathways that varied across the tumors, showing significant phenotypic diversity (Supplementary information, Fig. **S4**)  Supplementary information, Table S4
Genes (40): ADAMTS4, ADGRE3, ATOH8, AURKB, CAMK2N1, CDHR4, CEACAM7, CHL1, DEFB4B, DEPDC1, DNAAF1, DUOXA2, ESM1, FAM3D, FETUB, G0S2, GDF15, GSTA2, H2BC12, HBA1, IL19, MGP, NEK2, NTM, NUF2, PLAT, RNASE7, RRAD, SBSN, SFTPB, SPARC, SPC25, SPRR1B, SPRR2D, TAFA5, TF, TMEM35A, TNNT3, TREML1, VGLL3

Column: 41422_2020_374_MOESM16_ESM.xlsx-Table_S4-Unnamed_11
Caption: within pathways that varied across the tumors, showing significant phenotypic diversity (Supplementary information, Fig. **S4**)  Supplementary information, Table S4
Genes (41): ALOX15, BCAS1, CCL7, CENPF, CIMIP1, CYP26B1, DIO2, DLGAP5, DNAAF1, DSG4, F3, FAM81B, FLT1, GPRC5A, HAMP, IGSF1, IL24, INSC, KIF23, MEIS3, MT3, NHP2, NTM, NUSAP1, ODAPH, PDC, PEG10, PLEKHS1, PPP1R14A, PRSS3, PTX3, RGS22, S100A7A, SAA2, SCG5, SLC4A4, SPDEF, STEAP4, TOP2A, UPK1B, ZBTB16

Column: 41422_2020_374_MOESM16_ESM.xlsx-Table_S4-Unnamed_12
Caption: within pathways that varied across the tumors, showing significant phenotypic diversity (Supplementary information, Fig. **S4**)  Supplementary information, Table S4
Genes (39): ALKAL1, CCL3L3, CCNA2, CDC20, CDKN3, CENPE, CFAP157, CKAP2L, CSF2, CYP1B1, CYP26B1, DNAH12, DPEP1, EGFLAM, EPHA8, EYA4, IFNG, IL19, INSC, KCNG1, KRT6C, LYPD1, M1AP, MT1M, PBK, PPP1R14A, PSORS1C2, RCAN2, RFLNB, RPL5, SCG5, SLC34A2, SLC6A14, SPRR2D, SPRR2F, TMEM86A, TMPRSS11A, TMPRSS11E, VNN1

Column: 41422_2020_374_MOESM16_ESM.xlsx-Table_S4-Unnamed_13
Caption: within pathways that varied across the tumors, showing significant phenotypic diversity (Supplementary information, Fig. **S4**)  Supplementary information, Table S4
Genes (37): ADH7, AKR1B10, ATP5MC1, BATF2, CCDC68, CCL1, CDCA8, CDHR4, CENPF, CLEC10A, CPA3, CSF2, CXCL5, DKK1, DNAH12, EFEMP1, FBP1, FLG, HAMP, HTR3A, IL19, KLK1, M1AP, MUC13, NAV3, NNMT, ODAM, PEG10, PRAME, PSRC1, RCAN2, SCUBE2, SERPINB2, SPINK7, SSPN, TRPA1, UPK1B

Column: 41422_2020_374_MOESM16_ESM.xlsx-Table_S4-Unnamed_14
Caption: within pathways that varied across the tumors, showing significant phenotypic diversity (Supplementary information, Fig. **S4**)  Supplementary information, Table S4
Genes (38): AEBP1, BCAN, BEST2, BIRC5, CASP14, CCNA2, CDC6, CEACAM6, CFAP157, CFAP276, CIBAR2, CIMAP3, CLDN18, COL6A3, CPA3, CRYM, DEPDC1, DNAI1, DZIP1L, FOSL1, GLYATL2, GPBAR1, HES7, HLA-DMA, HLA-G, IGF1, MKI67, NNMT, PAPPA, PEG10, PHB1, PRSS1, PSORS1C2, RIMS1, SPOCD1, SPRR1A, TNFRSF17, TREM2

Column: 41422_2020_374_MOESM16_ESM.xlsx-Table_S4-Unnamed_15
Caption: within pathways that varied across the tumors, showing significant phenotypic diversity (Supplementary information, Fig. **S4**)  Supplementary information, Table S4
Genes (41): ACTG2, AKR1C3, ASPN, ATP12A, ATP5F1B, CCL1, CCNA1, CDK1, CFAP73, CLEC10A, CRTAM, CRYAB, CYP1A1, CYP26A1, FCN1, FHL2, FMO2, HJURP, HMMR, HTN1, IL1A, IL24, KLB, KRT23, MACROD2, NES, OMG, PPBP, PRAME, SCT, SDS, SH2D1B, SLCO4A1, SMPD3, SPC25, SPINK7, SPOCK3, STEAP4, SYT12, UGT2B7, WDR77

Column: 41422_2020_374_MOESM16_ESM.xlsx-Table_S4-Unnamed_16
Caption: within pathways that varied across the tumors, showing significant phenotypic diversity (Supplementary information, Fig. **S4**)  Supplementary information, Table S4
Genes (38): ACY3, ANKUB1, ASPG, CASP14, CDK1, CENPE, CFAP90, CHRNA1, CIMAP3, COX7A1, CYP1A1, DMBT1, DYNLT3, DYNLT5, ERN2, GCSH, KRT78, LRRC32, MAOB, MUC13, NCCRP1, NDUFAF2, NEK2, NXPH3, PDC, PIF1, PLA1A, RDH12, S100A7A, SLC9A2, SMIM22, SPMIP6, SULT1E1, TF, TREM2, TREML1, TXN, XCL2

Column: 41422_2020_374_MOESM16_ESM.xlsx-Table_S4-Unnamed_17
Caption: within pathways that varied across the tumors, showing significant phenotypic diversity (Supplementary information, Fig. **S4**)  Supplementary information, Table S4
Genes (38): ADGRG2, BCAN, BDKRB1, BGN, CEACAM6, CEP55, CES1, CLEC4C, DAB2, DNAH12, ERAP2, ESCO2, GAST, GGT5, GTSE1, H1-5, HYDIN, IGFL1, IL17C, INSC, M1AP, MAL, MT1M, NPM1, NUSAP1, ODAM, PADI1, PRG4, PRSS1, PYDC1, RAMP3, RHCG, RSPO4, SERPINE1, SPIC, TF, TFPI2, WFDC2

Column: 41422_2020_374_MOESM16_ESM.xlsx-Table_S4-Unnamed_18
Caption: within pathways that varied across the tumors, showing significant phenotypic diversity (Supplementary information, Fig. **S4**)  Supplementary information, Table S4
Genes (39): C4BPA, CCL20, CCNA2, CD164L2, CEL, CENPA, CHL1, CLCNKB, CPB1, FABP6, FCRL4, GDF15, IGF1, IL17F, IL17RB, IL33, INSC, KIF23, KIF26A, KRT23, KRTAP19-1, MMP24, MYO18B, NCAPG, NPW, SERPINE1, SHH, SLC4A4, SLC9A2, SPC25, SULT2B1, TFF1, TFPI2, THBD, TLR10, TMEM212, TPSAB1, TRPA1, VDAC1

Column: 41422_2020_374_MOESM16_ESM.xlsx-Table_S4-Unnamed_19
Caption: within pathways that varied across the tumors, showing significant phenotypic diversity (Supplementary information, Fig. **S4**)  Supplementary information, Table S4
Genes (39): C2orf72, CDCA3, CDCA8, CEL, CENPA, CFAP90, CKAP2L, CLU, COX7A1, CSRNP3, DEPDC1, DNPH1, FAM107A, GNA14, GRIN3B, HSPB8, IL24, KLB, LOX, LRRC10B, MFAP4, MUC4, MYEOV, ODAD2, OMG, PGCKA1, PIMREG, PLA2G2F, PMCH, RAMP3, RFLNB, SLCO2A1, SMPD3, SOX8, SPDEF, TFF1, TNFRSF17, TREM2, WNT16

Column: 41422_2020_374_MOESM16_ESM.xlsx-Table_S4-Unnamed_20
Caption: within pathways that varied across the tumors, showing significant phenotypic diversity (Supplementary information, Fig. **S4**)  Supplementary information, Table S4
Genes (41): ABLIM3, ADGRE3, ADH7, CCNA2, CDCA2, CDK1, CEP55, CFP, CLDN10, COL10A1, DLGAP5, DZIP1L, EPPIN, FETUB, GTSE1, HAS2, HBA2, HK2, HLA-DQB2, HTN1, HTR3A, IFNL3, IL10, KRT6B, MACC1, MAP3K19, MEF2C, NFASC, NOL4, PHACTR3, RCAN2, RHCG, RNF39, RPS2, SFTPB, SLC5A8, SPARCL1, TMEM184A, VWA3B, XCR1, ZNF474

Column: 41422_2020_374_MOESM16_ESM.xlsx-Table_S4-Unnamed_21
Caption: within pathways that varied across the tumors, showing significant phenotypic diversity (Supplementary information, Fig. **S4**)  Supplementary information, Table S4
Genes (39): ACTG2, AURKB, BNIP3, C8orf34, CEACAM5, CFAP107, COL1A2, CRTAM, EPHA8, ESM1, FAM216B, FAP, GEM, IFNL2, IL33, ITGB3, KIF20A, KIF23, KPLCE, LGALS7B, MAEL, MNS1, MSMB, MUC5AC, MYEOV, NOX1, NPM3, P2RY13, PTN, SACK1A, SEMA3E, SERPINB13, SNTN, SPARC, SPC25, SPDEF, SRPX, UPK3A, WNT7A

Column: 41422_2020_374_MOESM16_ESM.xlsx-Table_S4-Unnamed_22
Caption: within pathways that varied across the tumors, showing significant phenotypic diversity (Supplementary information, Fig. **S4**)  Supplementary information, Table S4
Genes (40): ACTG2, ASPN, C11orf96, CCNA1, CENPF, DEPDC1B, FCRL4, FLG, FUT3, GPR84, HBA1, HPGDS, IL6, INHBA, KRT86, LGALS7B, M1AP, MGP, MYEOV, NCAPG, NEK2, NME1, NTM, PBK, PIMREG, PPP1R14A, PSRC1, PYCR1, RCAN2, RNF39, SFTPB, SLC9A2, SPRR2E, SYT12, TFF1, TFF3, TMEM119, TNFSF10, WNT2, XCL1

Column: 41422_2020_374_MOESM16_ESM.xlsx-Table_S4-Unnamed_23
Caption: within pathways that varied across the tumors, showing significant phenotypic diversity (Supplementary information, Fig. **S4**)  Supplementary information, Table S4
Genes (38): ADGRF1, ARC, CCL3L3, CCNA1, CCT7, CEACAM5, CEP55, COL14A1, CST1, FGF20, FMO3, GRIN3B, IFNL1, IVL, KIF20A, KIF4A, KRT6C, KRT75, LAIR2, LILRA4, LRRN3, MKI67, NNMT, OMG, PLOD2, PMEPA1, PRAME, RAMP3, RIBC2, SCUBE2, SLC24A3, SLCO2A1, SPC25, TF, TFF1, TMEM119, TMEM86A, UPK3A

Column: 41422_2020_374_MOESM16_ESM.xlsx-Table_S4-Unnamed_24
Caption: within pathways that varied across the tumors, showing significant phenotypic diversity (Supplementary information, Fig. **S4**)  Supplementary information, Table S4
Genes (36): AKAP12, AKR1B10, AMTN, BDKRB1, C2CD4A, CATIP, CCL3L3, CDCA5, COBL, COL14A1, CYP3A4, DEPDC1, FAP, FST, FSTL1, GREP1, H2AC14, HBB, HJURP, IGFL1, IL36RN, NES, ODAPH, ODC1, RHCG, SHH, SLC60A1, SNTN, SPIC, SPNS2, SPOCD1, SPRR2E, TMEM163, TMEM184A, TSLP, VTCN1

Column: 41422_2020_374_MOESM16_ESM.xlsx-Table_S4-Unnamed_25
Caption: within pathways that varied across the tumors, showing significant phenotypic diversity (Supplementary information, Fig. **S4**)  Supplementary information, Table S4
Genes (34): C11orf96, CCL1, CDHR4, CFAP46, CFAP95, CIMIP1, CLCA4, COL12A1, CST6, DLGAP5, DNAI1, DTL, EGLN3, FAM81B, GEM, GPBAR1, GSTA2, HBA1, IVL, KRT32, LCE1E, MAP3K19, MORN5, PRR29, RIMS2, RSPO4, SACK1C, SFRP1, SMPDL3A, SOD2, STOML2, TIMP3, TMEM212, TPX2

Column: 41422_2020_374_MOESM16_ESM.xlsx-Table_S4-Unnamed_26
Caption: within pathways that varied across the tumors, showing significant phenotypic diversity (Supplementary information, Fig. **S4**)  Supplementary information, Table S4
Genes (38): AKAP12, AMN, CADM2, CATIP, CEP55, COL1A2, CXCL5, CXCL6, DYNLT5, EPHA8, FAP, GLDC, GPBAR1, GSTA2, HBA1, HMMR, KIF26A, KLK10, KRT36, LRFN5, LUZP2, MND1, MSC, MYBPC1, PADI3, PPA1, RAMP3, RIMS1, S100B, SP6, SPMIP6, SPOCD1, STAR, SYT12, TCN1, TFF3, TROAP, UBXN10

Column: 41422_2020_374_MOESM16_ESM.xlsx-Table_S4-Unnamed_27
Caption: within pathways that varied across the tumors, showing significant phenotypic diversity (Supplementary information, Fig. **S4**)  Supplementary information, Table S4
Genes (40): ARMC3, ARSI, ASPN, C11orf96, C1QL4, CAPN8, CAVIN2, CCDC39, CCL1, CDKN3, CEMIP, CFAP73, CLIP2, COL12A1, CPA3, CYP24A1, DNASE1L3, ESCO2, FOXJ1, GJB6, GSTA2, HMGB2, IL37, KIF23, LCE1E, LDHB, LMO3, MND1, MYO18B, NAV3, NOX1, P2RY13, SERPINB7, SPDEF, SPNS2, SYNGR1, TMC5, TPSAB1, UPK3A, VEGFC

Column: 41422_2020_374_MOESM16_ESM.xlsx-Table_S4-Unnamed_28
Caption: within pathways that varied across the tumors, showing significant phenotypic diversity (Supplementary information, Fig. **S4**)  Supplementary information, Table S4
Genes (41): ALDH1A1, AZGP1, BGN, CA12, CAMK2N1, CDH12, CEACAM7, CFP, CLEC10A, CNNM1, COX7A1, CSAG1, CST6, CYP1A1, DIO2, DMBT1, FLG, HCAR3, LYNX1, MMP2, NATD1, NEK2, NTM, NUF2, PLA1A, PLA2G10, PRSS1, PTGDS, PTGIR, RARRES2, RCAN2, RPS4Y1, RSPO3, S100A7, SCGB3A1, SCIN, SFTPB, SLC5A8, TMEM35A, TMEM63C, TREML1

Column: 41422_2020_374_MOESM16_ESM.xlsx-Table_S4-Unnamed_29
Caption: within pathways that varied across the tumors, showing significant phenotypic diversity (Supplementary information, Fig. **S4**)  Supplementary information, Table S4
Genes (41): ASCL3, ASF1B, CCDC170, CD164L2, CLEC1A, CLEC2B, COL10A1, CRHBP, DHRS2, DNALI1, DZIP1L, ERN2, FHL2, FOXM1, GAST, HJURP, HLA-DRB1, JAM2, KIF14, KIF26A, KLB, KLK10, LCE1F, MORN5, NCAPG, NEK10, NNMT, OASL, OMG, SCGB3A1, SERPINB4, SFTPB, SLC16A1, SPARCL1, SPOCD1, SYT12, TCN1, TMEM190, TMEM86A, TREML1, UGT2B7

Column: 41422_2020_374_MOESM16_ESM.xlsx-Table_S4-Unnamed_30
Caption: within pathways that varied across the tumors, showing significant phenotypic diversity (Supplementary information, Fig. **S4**)  Supplementary information, Table S4
Genes (38): ADGRE3, ALKAL2, ANKRD18A, BAIAP2L2, C6orf141, CALB1, CCNA1, CCNA2, CIBAR2, COL6A3, CSPG4, CYP2F1, DHRS2, DLGAP5, ESCO2, FNDC1, GARIN1B, HCAR2, HEPH, HLA-G, KCNG1, LILRB5, LRRN3, MS4A7, NCAPG, PBK, PRDX4, PROM1, PYGL, SCEL, SERPINB7, SHISA2, SOX8, TF, TRIML2, TSPAN8, UBXN10, UGT2B15

Column: 41422_2020_374_MOESM16_ESM.xlsx-Table_S4-Unnamed_31
Caption: within pathways that varied across the tumors, showing significant phenotypic diversity (Supplementary information, Fig. **S4**)  Supplementary information, Table S4
Genes (38): ASCL3, ASPN, BAALC, CADM2, CAVIN2, CCL7, CCM2L, CENPE, CHRNA1, CYP3A4, CYSRT1, FEZ1, FGF20, FSD1L, FST, GCNT3, IGF2, LCE1E, LRRC32, LYNX1, MARCO, MIA, MS4A6A, MYO18B, NFASC, PPA1, RACK1, RGS22, SEMG1, SERPINB3, SRPX, SYCP2L, TMEM190, TMPRSS11F, TRIML2, UBXN10, ZNF474, ZNF683

Column: 41422_2020_374_MOESM16_ESM.xlsx-Table_S4-Unnamed_32
Caption: within pathways that varied across the tumors, showing significant phenotypic diversity (Supplementary information, Fig. **S4**)  Supplementary information, Table S4
Genes (41): AEBP1, ALOX15, BHLHE41, CA9, CCDC68, CD40LG, CFAP73, CHL1, CHST9, COL6A3, DIO2, DMKN, DZIP1L, FAM3D, FOXA3, GALNT5, IL24, KCNK15, LGALS1, MALL, MORN5, NOX1, NRP2, NUF2, NXPH3, ODAD2, PADI3, PCDH11X, PLTP, PPBP, PRC1, PRR11, RETN, SCEL, SLC5A8, SPOCD1, TMEM255A, TNFRSF17, TREML1, TXN, UGT2B15

Column: 41422_2020_374_MOESM19_ESM.xlsx-Table_S7-Table_S7_List_of_gene_signatures_obtained_from_HNSCC_scRNA-seq_studies
Caption: h. This association with survival were validated in NPC Cohort B (Supplementary information, Fig. **S7**)  Supplementary information, Table S7
Genes (30): ASF1B, BIRC5, CCNB1, CCNB2, CDC20, CENPW, CKS1B, DTYMK, GMNN, H2AZ1, HMGB2, KIF22, KPNA2, MAD2L1, NUSAP1, PCLAF, PCNA, PTTG1, RNASEH2A, RRM2, STMN1, TK1, TPX2, TRIP13, TUBA1B, TUBB, TYMS, UBE2C, UBE2T, ZWINT

Column: 41422_2020_374_MOESM19_ESM.xlsx-Table_S7-Unnamed_1
Caption: h. This association with survival were validated in NPC Cohort B (Supplementary information, Fig. **S7**)  Supplementary information, Table S7
Genes (38): AQP9, BCL2A1, CCL20, CCL3, CCL3L3, CCL4, CCL4L2, CD44, COXFA4L3, CTSL, CXCL1, CXCL2, CXCL3, CXCL5, CXCL8, EHD1, EMP1, EREG, F3, FTH1, G0S2, GK, IER3, IL1A, IL1B, IL1RN, IL6, INHBA, OLR1, PLAUR, PTGS2, SERPINB9, SOD2, SPP1, TIMP1, TNFAIP3, TNFAIP6, TNIP3

Column: 41422_2020_374_MOESM19_ESM.xlsx-Table_S7-Unnamed_2
Caption: h. This association with survival were validated in NPC Cohort B (Supplementary information, Fig. **S7**)  Supplementary information, Table S7
Genes (41): ALOX5AP, APP, C12orf75, CCDC50, CLIC3, CYB561A3, DERL3, DNASE1L3, GAS6, GPR183, GZMB, HERPUD1, IL3RA, IRF7, IRF8, ITM2C, JCHAIN, LILRA4, LILRB4, LRRC26, MZB1, NPC2, PLAC8, PLD4, PPP1R14B, PTCRA, PTGDS, PTPRS, RNASE6, SCT, SEC61B, SERPINF1, SMPD3, SOX4, SPIB, TCF4, TCL1A, TPM2, TSPAN13, TXN, UGCG

Column: 41422_2020_374_MOESM19_ESM.xlsx-Table_S7-Unnamed_3
Caption: h. This association with survival were validated in NPC Cohort B (Supplementary information, Fig. **S7**)  Supplementary information, Table S7
Genes (16): CLIC3, CMC1, CST7, CTSW, FCGR3A, FGFBP2, GNLY, HOPX, IGFBP7, KLRB1, KLRD1, KLRF1, NKG7, PRF1, PTGDS, SPON2

Column: 41422_2020_374_MOESM19_ESM.xlsx-Table_S7-Unnamed_4
Caption: h. This association with survival were validated in NPC Cohort B (Supplementary information, Fig. **S7**)  Supplementary information, Table S7
Genes (6): DERL3, FKBP11, HSP90B1, MZB1, SSR4, XBP1

Column: 41422_2020_374_MOESM21_ESM.xlsx-Table_S9-Table_S9_List_of_gene_signatures_used_to_annotate_Monocle_components
Caption: and the shaded area displaying SEM. Signatures used are presented in Supplementary information, Table **S9**  Supplementary information, Table S9
Genes (23): BTLA, CCR7, CD27, CD3E, CD40LG, CD47, CD69, CTLA4, EOMES, FASLG, GNLY, GZMA, GZMB, HLA-DRA, ICOS, IFNG, IL2RA, LAG3, LAMP1, PRF1, TNFRSF18, TNFRSF4, TNFRSF9

Column: 41422_2020_374_MOESM21_ESM.xlsx-Table_S9-Unnamed_1; 41422_2020_374_MOESM21_ESM.xlsx-Table_S9-Unnamed_3
Caption: and the shaded area displaying SEM. Signatures used are presented in Supplementary information, Table **S9**  Supplementary information, Table S9
Genes (8): CD160, CD244, CD274, CTLA4, HAVCR2, LAG3, PDCD1, TIGIT

Column: 41422_2020_374_MOESM21_ESM.xlsx-Table_S9-Unnamed_2
Caption: and the shaded area displaying SEM. Signatures used are presented in Supplementary information, Table **S9**  Supplementary information, Table S9
Genes (25): BTLA, CCR7, CD27, CD3E, CD40LG, CD47, CD69, CD8A, CD8B, CTLA4, EOMES, FASLG, GNLY, GZMA, GZMB, HLA-DRA, ICOS, IFNG, IL2RA, LAG3, LAMP1, PRF1, TNFRSF18, TNFRSF4, TNFRSF9

Column: 41422_2020_374_MOESM21_ESM.xlsx-Table_S9-Unnamed_4
Caption: and the shaded area displaying SEM. Signatures used are presented in Supplementary information, Table **S9**  Supplementary information, Table S9
Genes (12): ANAPC1, ANAPC11, CCND2, CDC16, CDKN2D, PTTG1, RBX1, TFDP1, TGFB1, YWHAB, YWHAH, YWHAZ

Column: 41422_2020_374_MOESM21_ESM.xlsx-Table_S9-Unnamed_5
Caption: and the shaded area displaying SEM. Signatures used are presented in Supplementary information, Table **S9**  Supplementary information, Table S9
Genes (512): ABCB9, ABRACL, ACOT13, ADAM10, ADI1, AGA, AK2, AK3, AKR1A1, ALG14, ALG5, ANAPC11, APOBEC3G, APRT, AQP3, ARF4, ARFGAP3, ARL5A, ASB3, ASNS, ATOX1, ATP1B3, ATP5IF1, ATP5MC1, ATP5ME, ATP5MF, ATP5MG, ATP5PB, ATP5PF, ATP5PO, ATP6AP2, ATP6V1D, B2M, BACC1, BACH1, BBIP1, BET1, BOLA2, BOLA3, BST2, BUD23, C1GALT1C1, C1orf50, C21orf91, C8orf76, CALML4, CALR, CANX, CARHSP1, CASP3, CAV1, CCDC117, CCDC167, CCDC32, CCDC59, CCNC, CCR2, CD38, CD58, CDKN3, CENPN, CENPW, CERK, CHAC2, CHCHD1, CHCHD2, CHMP6, CISD2, CITED2, CKLF, CKS2, CLDND1, CLPTM1, CLPTM1L, CMC2, CNIH1, CNIH4, CNPY2, COA1, COMMD1, COMMD3, COMMD4, COPB1, COX16, COX17, COX5A, COX5B, COX6A1, COX6C, COX7A2, COX7A2L, COX7B, COX8A, COXFA4, CRELD2, CREM, CRLS1, CTCFL, CYC1, CYP20A1, DAD1, DCTN6, DDOST, DEF8, DERA, DERL2, DNAJB11, DNAJB9, DNAJC3, DPM3, DRAP1, DSTN, DUSP23, DUSP5, DYNLL1, EAF2, EBAG9, EBNA1BP2, EBPL, EDEM2, EED, EEF1B2, EEF1E1, EIF1AX, EIF4A1, ELL2, ELOB, ELOC, EMC3, EMC4, EMC6, EMC7, ENSA, ENY2, ERLEC1, ETF1, EVI2A, EZH2, FABP5, FAM193B, FBXW7, FIS1, FKBP11, FKBP1A, GCSH, GFPT1, GGH, GINS2, GLMP, GLRX, GLRX2, GLRX5, GMFG, GMNN, GPX1, GSTO1, GSTP1, GTF2A1, GTF2A2, GTPBP8, GUK1, H1-2, H1-4, H1-5, H2AC12, H2AC13, H2AC14, H2AC17, H2AC18, H2AC19, H2AC20, H2AC21, H2AC25, H2AC4, H2AC7, H2AC8, H2AJ, H2AZ1, H2BC11, H2BC12, H2BC14, H2BC17, H2BC3, H2BC9, H3C1, H3C11, H3C13, H3C14, H3C15, H3C2, H3C3, H3C4, H3C7, H3C8, H4C1, H4C11, H4C12, H4C13, H4C14, H4C15, H4C16, H4C2, H4C3, H4C5, H4C6, H4C8, H4C9, HAX1, HEBP2, HERPUD1, HIBCH, HIGD1A, HM13, HMGB2, HMGN3, HSH2D, HSP90B1, HSPA13, HSPD1, IFI27L1, IFI27L2, IFNAR2, IFT20, IGLL1, IMP4, INTS13, IRF4, ISG20, ITGAE, ITM2C, JCHAIN, JTB, KDELR1, KDELR2, KLHL14, KLHL5, KRTCAP2, LARP1B, LDHA, LGALS1, LGALS3, LRR1, LSM3, LSM5, LTAP1, MAGEH1, MAN1A1, MANEA, MANF, MBNL2, MCEE, MCTS1, MCUR1, MGAT2, MGAT4A, MGST2, MIF, MIX23, MMADHC, MND1, MORF4L2, MPC1, MPC2, MRPL14, MRPL18, MRPL22, MRPL23, MRPL27, MRPL32, MRPL36, MRPL37, MRPL41, MRPL45, MRPL48, MRPL51, MRPL53, MRPL58, MRPS15, MRPS17, MRPS24, MRPS28, MRPS31, MRPS33, MTDH, MTX2, MYDGF, MYL6, MZT1, NAA38, NCBP2, NDFIP2, NDUFA1, NDUFA11, NDUFA13, NDUFA2, NDUFA7, NDUFA9, NDUFAB1, NDUFAF2, NDUFB10, NDUFB11, NDUFB2, NDUFB3, NDUFB4, NDUFB6, NDUFB7, NDUFB8, NDUFB9, NDUFC1, NDUFS5, NDUFS8, NDUFV2, NET1, NHP2, NME1, NOP10, NOPCHAP1, NPM3, NSMCE2, NSMCE4A, NTAN1, NUCB2, NUDT5, NXT2, OAZ1, OSTC, P4HB, PARK7, PARPBP, PCLAF, PCNA, PDIA4, PDIA6, PEBP1, PERP, PGAM1, PHPT1, PIGF, PIGM, PIM2, PKHD1L1, PLAAT2, POLR2F, POLR2H, POMP, POP5, PPA1, PPIAL4A, PPIB, PRDM1, PRDX1, PRDX3, PRDX4, PRDX5, PREB, PRKAG1, PSAT1, PSMA1, PSMA3, PSMA4, PSMA5, PSMA6, PSMB2, PSMB3, PSMB4, PSMB6, PSMC2, PSMD14, PSME1, PSME2, PTS, PTTG1, PTTG2, RAB5IF, RABAC1, RAN, RANBP1, RBIS, RBX1, RHEB, ROMO1, RPA3, RPL23A, RPL24, RPL26L1, RPL27A, RPL34, RPL6, RPLP0, RPN1, RPN2, RPS21, RPS27L, RPS6KB2, RRAGD, SAR1B, SAT1, SCFD1, SCO2, SDF2L1, SEC11A, SEC11C, SEC13, SEC61B, SEC61G, SELENOK, SELENOS, SERF2, SF3B5, SF3B6, SFT2D1, SGK1, SIVA1, SLAMF7, SLC25A3, SLC25A39, SLC25A4, SLC33A1, SLC35B1, SLC39A8, SLC44A1, SLIRP, SNRPA1, SNRPD2, SNRPE, SNRPF, SNRPG, SPCS1, SPCS2, SPCS3, SRGN, SRP14, SRP19, SRP54, SRPRB, SSR1, SSR3, SSR4, STOML2, STT3A, STT3B, SUB1, SUCLG1, TDG, TENT5C, TEX30, TIMD4, TIMM23, TIMM8B, TMA7, TMCO1, TMED2, TMED7, TMEM141, TMEM147, TMEM14B, TMEM165, TMEM167A, TMEM179B, TMEM208, TMEM234, TMEM256, TMEM258, TMSB10, TNFRSF17, TOMM5, TOMM6, TP53INP1, TPRKB, TPST2, TRABD, TRAM1, TRAPPC2L, TRIB1, TRMT112, TSLIG1, TST, TUBA1B, TVP23B, TXN, TXNDC11, TXNDC12, TXNDC17, TXNDC5, TYMS, UAP1, UBA5, UBE2E1, UBE2G1, UBE2J1, UBE2T, UBL5, UNC50, UQCC2, UQCRB, UQCRFS1, UQCRH, UQCRHL, UQCRQ, VBP1, VDAC3, WARS1, WIPI1, XBP1, XRCC6, YIF1B, YIPF6, YWHAE, ZC3HAV1L, ZNF593, ZNG1F, ZNHIT1

Column: 41422_2020_374_MOESM18_ESM.xlsx-Table_S6-Table_S6_Expression_of_genes_strongly_associated_with_the_Epi-differ_2_signature_using_Spearman_s_rank_correlation_test_correlation_0_4
Caption: expression was strongly associated with the expression of Epi-differ 2 signature (Supplementary information, Table **S6**)  Supplementary information, Table S6
Genes (138): A2ML1, ABLIM3, ADGRF1, ALDH1A3, ANXA11, APOBEC3A, ATG9B, AVPI1, B3GNT3, BCAS1, BCAT1, BICDL2, BNIPL, C15orf62, C19orf33, C1orf116, C6orf15, CD9, CEACAM19, CEACAM5, CEACAM6, CGN, CLIC3, COXFA4L3, CPEB4, CRB3, CST6, CTSB, CTSV, CTTN, CXCL17, CYSRT1, EMP1, EPS8L1, ERBB3, ETHE1, FAM3D, FBXO32, FUT3, GABARAPL1, GAN, GDPD3, GPRC5A, GRHL1, H1-0, H2AJ, HOPX, HSBP1L1, HSPB8, IDS, IL1RN, INSR, IRAK4, IVL, KIF13B, KIFC3, KLF5, KRT16, KRT23, KRT6A, KRT78, KRT80, LCN2, LGALS3, LIPH, LMO7, LMTK3, LRP10, LYPD3, MAB21L4, MAFF, MAL, MALL, METRNL, MGLL, MLPH, MXD1, MYEOV, NCCRP1, NDRG2, NECTIN4, NMU, NPC2, PCDH1, POLD4, PPL, PRSS22, PRSS27, PSCA, PSORS1C2, RAB11FIP1, RASAL2, RDH10, RHOD, RHOU, RNF39, S100A10, S100A9, S100P, SAMD9, SAT1, SCEL, SCNN1A, SDCBP2, SERINC2, SERPINB2, SERPINB7, SLC20A2, SLPI, SMAGP, SMIM22, SMIM5, SPNS2, SPRR1B, SPRR2A, SPRR2D, SPRR3, TACSTD2, TICAM1, TMBIM1, TMEM40, TMPRSS11B, TMPRSS11E, TMPRSS2, TMSB4X, TNFRSF1A, TP53INP2, TSC22D1, TTC9, UPK1B, VGLL1, VGLL3, VSIG2, VSIR, YPEL2, YPEL3, YWHAZ, ZNF185
